Paper: PMC9735751
Source: Rummagene, which extracts columns of genes from supplementary tables. Genes are given as human symbols even where the study used another organism, and not in the table's order.

Column: ijms-23-14952.pdf-5-Gene
Genes (5): UGGT1 HSPA5 IQGAP1 MMP14 HSPA8
